Source: Rummagene, which extracts columns of genes from supplementary tables. Genes are given as human symbols even where the study used another organism, and not in the table's order.

Genes (114): SLC6A6, NRG1, DDAH1, BGN, PRDM1, POLE4, MOCOS, MGAT5, PSMD2, TENM3, IGFBP3, TGFBR2, ACAN, CDKN1A, DIAPH3, PRR3, NTN4, CCND1, PAMR1, STC2, HMHB1, NEK9, MOXD1, DCBLD2, SORCS2, SMOX, ASPN, CD36, CDH11, MEDAG, PLOD2, OSR1, PSG5, RAB3B, PPIL2, NUDT4, PAPPA, SACK1D, SNAI2, ENPP2, MFAP4, ANTXR1, SERPINE2, PRPS1, SQSTM1, CEMIP, MXRA5, EDIL3, LOXL1, INSL5, SYT11, RGL1, MTCH1, TGM2, RFLNB, ANKRD1, CARS1, AHR, C11orf87, CMKLR2, HR, C1S, SERTAD2, GASK1B, CHRDL1, RPS10, COL6A3, THSD4, ENPP1, WEE1, ELN, SLC12A8, LHFPL2, TIPARP, AOX1, CENPF, RRAS2, SMAD6, PODXL, STT3A, FZD1, OBP2B, ADGRL2, TOP2A, TRIM59, GPNMB, HSPB6, MDM2, TGFBR3, ITM2C, SPDL1, NPR3, CD70, APLP2, KIAA1549L, CPQ, CAV1, XPR1, LUM, SRPX2, GLUL, FBXL7, DKK3, CTSC, CALM2, SORT1, RPS19, MFGE8, S100A4, IFITM3, CREB3L1, IGFBP5, SPOCK1, ATP11B
Column: 41598_2024_84652_MOESM3_ESM.xlsx-SAHA_vs_other_DEGs-Microarray_differentially_expressed_genes_list

Paper: PMC11779964
